Paper: PMC4704723
Gene lists read by software from the paper's tables and supplementary files (Rummagene). Names were converted to human gene symbols, whatever the organism studied; row order is not kept.

Column: 41.nxml--Unnamed_2
Caption: mutation was the most enriched (P = 6.01×10−5) variant identified in East Asian MMD (**Table 2**)  Most enriched nonsynonymous variants in MMD cases within the East Asian/Southeast Asian/Pacific Islander, the Caucasian, and the non-RNF213 founder variant subpopulationsGene SymbolRNF213C19orf45ZNF783MLLT6APOA1ZXDCRPTNCD46NR3C1NAPSAPDIA4IL12RB2
Genes (12): APOA1, CD46, IL12RB2, MLLT6, NAPSA, NR3C1, PDIA4, RNF213, RPTN, SAXO5, ZNF783, ZXDC
